Gene lists read by software from the paper's tables and supplementary files (Rummagene). Names were converted to human gene symbols, whatever the organism studied; row order is not kept.

Genes (21): MGMT, GNAS, POMC, EFEMP1, ESR1, DAPK1, CDH1, CASP8, AIP, ARHGAP24, FGFR2, RB1, TIMP3, RHBDD3, PDCD1, TCEAL1, RASSF1, THBS1, LGALS3, MRPL28, CDH13
Column: vdae149.nxml-Table_1-Gene

Paper: PMC12288130
